Paper: PMC7840943
Gene lists read by software from the paper's tables and supplementary files (Rummagene). Names were converted to human gene symbols, whatever the organism studied; row order is not kept.

Column: 41598_2021_Article_82169.nxml--Gene; 41598_2021_82169_MOESM1_ESM.xlsx-Table_2-Supplementary_Table_2; 41598_2021_82169_MOESM1_ESM.xlsx-Table_3a-Supplementary_Table_3a; 41598_2021_82169_MOESM1_ESM.xlsx-Table_3c-Supplementary_Table_3c; 41598_2021_82169_MOESM1_ESM.xlsx-Table_4-Supplementary_Table_4; and 1 more
Caption: The pipeline for our analyses is described in Fig. **1**  Main associations which showed robust evidence from the Mendelian randomisation, colocalisation and Steiger filtering analysesABCB6BAIAP2L2GBMEGFRFAM178BJAK1MVB12BPANK4PICK1PRLRRETREG2STMN3TP53
Genes (12): ABCB6, FAM178B, EGFR, PANK4, MVB12B, STMN3, RETREG2, PRLR, BAIAP2L2, PICK1, TP53, JAK1

Column: 41598_2021_82169_MOESM1_ESM.xlsx-Table_1b-Supplementary_Table_1b
Caption: H4 ≥ 50% and 10 associations had weak evidence (H4 < 50%) (Supplementary Table **S1**)  Supplementary Information
Genes (17): JAK1, TP53, EGFR, ABCB6, HELZ2, DLGAP5, RETREG2, STMN3, PICK1, FAM178B, CDKN2B, BAIAP2L2, GMEB2, PANK4, RAVER2, MVB12B, PRLR
